Paper: PMC4882259
Source: Rummagene, which extracts columns of genes from supplementary tables. Genes are given as human symbols even where the study used another organism, and not in the table's order.

Column: OBY-24-1257-s001.docx-1-Unnamed_3
Caption: Supporting Information  Click here for additional data file
Genes (18): ARHGEF7 APOE APOC2 SPTB C9 LPA ITIH3 AZGP1 HECTD4 HEPH C4B LBP FN1 C5 EHD2 CD109 HBD CLEC2A

Column: OBY-24-1257.nxml--Gene_symbol
Caption: At total of 56 proteins were differentially expressed (33 upregulated and **2**)  Differentially expressed proteins among MHO and MAO African‐American women determined by label‐free serum proteomicsHBA1HPRHBBCFBITIH4CRPPON1C4AAPOBAHSGSERPINC1APOA4SERPING1RBP4ITIH2GSNHRGITIH1GCC7
Genes (20): ITIH1 CRP PON1 GSN GC RBP4 ITIH4 SERPING1 HPR APOB AHSG HRG C4A HBA1 ITIH2 APOA4 CFB SERPINC1 C7 HBB
